Paper: PMC8812315
Gene lists read by software from the paper's tables and supplementary files (Rummagene). Names were converted to human gene symbols, whatever the organism studied; row order is not kept.

Column: peerj-10-12731-s004.docx-0-Name
Caption: total of 499 DEGs were obtained through the RRA method, including 160 upregulated genes (**Table S3**)  The integrated upregulated genes in lung cancer  Click here for additional data file
Genes (158): WFDC2 LEMD1 PADI1 XAGE1A H2AC13 MND1 LIMK1 SPDEF B3GNT3 TMEM92 NRIP3 STK32A LRRC31 CXCL13 TMPRSS4 PLPP4 KRT6A HOXC9 MNX1 MMP9 SERPIND1 CENPF RASGEF1A SULF1 RMI2 TMEM63C MMP13 ELAPOR1 MMP11 COL1A1 RGS17 CDKN2A CST1 SERINC2 DNAJC12 ITPKA CDH3 GALNT14 MELK AURKA AZGP1 CEACAM5 ACHE UBE2C B3GNT6 PLEKHN1 LGR4 ABCC3 AIM2 SPAG4 COL10A1 SPAG5 SEZ6L2 HMGB3 SYCE3 EEF1A2 MLXIPL SACK1A CATSPERB B4GALNT4 PHLDA2 IL2RA H3C2 ADAMTS14 VSTM2L GTSE1 MAP7D2 CTHRC1 MKI67 CDC25C SLC44A4 CHEK1 STIL PDIA4 MEX3A ENPP3 C6orf141 CXCL14 KIF20A SLC7A5 PAX7 ANKRD22 PCP4 MMP1 IBSP TUBB3 ERN2 TMT1B KIF14 CCNO SLC67A1 SLC50A1 BMP8A SALL4 RAD54L STAP2 SLCO5A1 HS6ST2 CEP55 TMPRSS11E MMP12 CST2 CAPN12 ETV4 SLC2A1 BARX1 PLEK2 P3H4 H2AC19 ADCK5 LSR INCENP PITX1 TRIP13 SPP1 TMEM61 XDH GJB1 IQGAP3 MYBPC2 NECTIN1 THBS2 BMAL2 SBK1 DNAH14 HHIPL2 AGR2 GPT2 PLPP2 CP BIRC5 P2RY6 ANO9 SMPDL3B TDRKH SCG5 CDKN3 LY6D NXPH4 GCNT3 HDHD3 ABCA4 KCNK5 EFNA4 GJB2 CENPM B4GALNT3 TOP2A HABP2 SIX1 ADGRF1 CAPN8 SPINK1 TOX3 RAB26 ADAMTS16 SLCO1B3 PYCR1

Column: peerj-10-12731-s005.docx-0-Name
Caption: through the RRA method, including 160 upregulated genes (Table S3) and 339 downregulated genes (**Table S4**)  The integrated downregulated genes in lung cancer  Click here for additional data file
Genes (337): PALM2AKAP2 PPARG ATP1A2 DEFA3 MME CYYR1 C1orf115 WIF1 GKN2 ANKRD29 SH2D3C ARHGEF26 EMCN MARCO MAMDC2 HLF TMEM100 CD93 CCDC68 KLF9 ASPA PKNOX2 CCBE1 GIMAP1 KIAA0408 AKAP12 CCN2 ID1 TMEM139 IL18R1 AQP4 BEX1 JCAD CES1 IL20RA CPED1 PKIA FMO2 PRELP SFTPD HSPB2 CAV1 PTPRB MYCT1 ECSCR OLFML1 FOSB KRT4 LAMP3 TTLL7 THBD RNF144B NTNG1 HBA2 VIPR1 COL13A1 DENND2A CYP4B1 ANGPT1 FAM13C AOC3 BTNL9 RTKN2 MAOB HSPB6 GUCY1A2 DPYSL2 CD52 OGN GFOD1 SFTPA1 AGTR1 TNNC1 CPB2 DUOX1 UACA CSF3 RBP2 PECAM1 PTPRM PLCB4 CLEC14A RSPO4 CAMK2N1 TACC1 RAMP2 GATA6 LRRTM4 IGFBP6 SAMD5 GRIA1 FLI1 NEXN LIN7A FABP4 CDH19 SEMA5A SMAD6 SYNPO2 RSPO1 HEG1 BMP2 FHL1 ANXA8L1 SLCO2A1 SGIP1 ADRB1 SMTNL2 INMT IL6 ACVRL1 PZP CDH13 LPL ACADL SLC6A4 FAM162B PLCE1 DNASE1L3 NECAB1 FIBIN ABCA8 DKK3 TIE1 TSHZ3 RHOJ ADARB1 NHSL1 PCDHB15 ADIRF TGFBR3 PIP5K1B OR5P3 COX7A1 SPTBN1 ZNF385B NR2F2 NDRG2 PTPN21 SLC39A8 JAM2 MYH11 PDE8B ANKRD1 CLDN18 VGLL3 RASIP1 PPARGC1A KLF2 NOTCH4 TUBB6 ABI3BP GDF10 ADAMTS8 LMO2 NPR3 FAM107A MAL MYL9 CLEC3B CAVIN2 TEK FERMT2 PRSS12 DACH1 SCN4B STARD13 PLAC9 MSRB3 REEP1 GNG11 PMP22 ALKAL2 GALNT16 PDK4 MYLK VEGFD ITGA8 HBEGF SEMA6A ITLN2 NOSTRIN FHL5 CALCRL PRICKLE1 DCN DOCK4 HPGD C1QTNF7 SGCE COL6A6 SVEP1 EDNRB EMP1 TSPAN7 OTUD1 VSIG4 FOXF1 ANXA3 RNF125 IGSF10 AGTPBP1 STX11 PLPP3 TMTC1 CTNNAL1 DEFA4 ARHGAP6 PLBD1 ADH1B SERTM1 CDO1 S1PR1 EBF1 CLEC1A WFDC1 CD36 ST6GALNAC3 RBMS3 PLCL1 AGER SOSTDC1 LHFPL6 NDNF RXFP1 HBD SEMA6D SGCB KCNT2 SERPING1 SLC46A2 CAV2 NCKAP5 ASPRV1 OR5P2 PEAK1 LRRK2 HBB EPB41L2 KLF4 A2M PDE3B CA4 RADX PPFIBP1 CD5L KCNA5 TMEM47 PIK3R1 MYOC SPARCL1 ADAMTS1 C5AR1 UGT2B4 BMPER FZD4 MGAT3 PEAR1 FGFBP2 HECW2 KANK4 GIMAP6 SRPX FEZ1 CLIC5 MFAP4 TBX2 MYZAP TBX5 SYNM COL4A5 TBX4 SCN7A SOX5 GABARAPL1 FXYD1 EDIL3 ECRG4 GIMAP8 ACSS3 SLIT2 NRN1 FOXF2 CAV3 LMCD1 CYS1 KHDRBS2 GPM6A HHIP RADIL ADRB2 STXBP6 SLC1A1 RGCC APCDD1 EPAS1 ADH1A FRMD3 ROBO4 GLIPR2 CAB39L SSTR1 AQP1 AHNAK MEIS2 LTBP2 IL33R CHN1 TAL1 GRK5 SCGB1A1 SH3D19 SOX7 NDN GPM6B NR3C2 SGCG FBLN5 RNF182 PTN LIFR SFTPC BCHE MS4A15 STARD9 PRR5L ADH1C CFAP161 EMP2 SNCA TCF21 VEPH1 LYVE1 PLEKHH2 GJC1 PTGER4 ENTREP1
